Paper: PMC8146095
Source: Rummagene, which extracts columns of genes from supplementary tables. Genes are given as human symbols even where the study used another organism, and not in the table's order.

Column: jpm-11-00357.nxml--Gene
Caption: Clinically relevant copy number variants are shown in **Table 2**  Clinically relevant copy number variants (CNVs) from archival formalin-fixed, paraffin-embedded lung biopsyMDM2CDKN2ARAD50, BRCA2, BLM, CHEK1, MRE11RB1PTENPTCH1
Genes (5): CDKN2A, MDM2, PTCH1, PTEN, RB1
